Gene lists read by software from the paper's tables and supplementary files (Rummagene). Names were converted to human gene symbols, whatever the organism studied; row order is not kept.

Genes (5): EXO1, NSUN7, FBXO17, IGF2BP3, ANG
Column: fmed-08-637803.nxml--Gene_name
Caption: cDNA. RT-qPCR was presented by the miScript SYBR Green PCR Kit (Applied Biosystems, USA). **Table 1**  The primer sequences for RT-qPCRANGEXO1FBXO17IGF2BP3NSUN7

Genes (40): NXF3, RDM1, ISG20, MBNL3, AFF2, CSDC2, APOBEC3F, IGF2BP2, FBXO17, PABPC1L2A, TLR8, CPEB3, TENT5A, SRRM4, RBFOX3, RBM46, SIDT1, OASL, ELAVL2, L1TD1, RNASE2, IGF2BP3, CELF4, ADARB2, PABPC1L2B, EIF4E1B, RBFOX1, KHDRBS2, DDX25, PABPC5, ZC3HAV1L, TDRD1, TERT, PABPC4L, ZC3H12B, ANG, APOBEC3H, NSUN7, LIN28B, EXO1
Column: Table_1.XLSX-Sheet1-gene
Caption: FDR > 0.5, 40 RBPs were abnormally expressed between glioma II and IV samples (**Supplementary Table 1**)  A list of 40 differentially expressed RBPs between glioma WHO grade II and IV samples  Click here for additional data file

Paper: PMC7900154
